Paper: PMC9243347
Source: Rummagene, which extracts columns of genes from supplementary tables. Genes are given as human symbols even where the study used another organism, and not in the table's order.

Column: main.nxml--Target
Caption: completing a negative feedback loop that attenuates atherosclerosis.100 Other similar examples are listed in **Table 1**  MiRNAs involved in regulating VSMC proliferation and their targetsREST, PTENHMGB1Notch1SCFS100A4LRP6Dlk1Wnt5aLRRFIPIGF-1RMEF2CPPP2RSIRT1PAPP-AKlf4, myocardin, Elk-1SMAD4YY1HSP90ATR1STIM1NCKAP1p27(Kip1), p57(Kip2)ADAMTS1CDK1IGF-1INSRTGFB2
Genes (15): MEF2C, LRP6, ADAMTS1, KITLG, SMAD4, STIM1, PAPPA, SIRT1, NCKAP1, YY1, TGFB2, S100A4, CDK1, HMGB1, INSR
